Paper: PMC9902469
Gene lists read by software from the paper's tables and supplementary files (Rummagene). Names were converted to human gene symbols, whatever the organism studied; row order is not kept.

Column: 41467_2023_35898_MOESM3_ESM.xlsx-Sheet1-Unnamed_1
Caption: To further characterize the BAF-cGAS-KSHV interplay, we compared RNA-Seq profiles of BANF**1**  Supplementary Data 1
Genes (81): TSPAN2, IFI44, DDX60, IL15RA, FOSL1, SCG5, SULT1B1, ADAMTSL4, IGFBP3, H1-4, HES4, SLC40A1, PTX3, GPR161, TNFRSF12A, PMAIP1, PEG10, C1QTNF3, POGLUT2, PLAAT4, ADAMTS15, COXFA4L3, UGP2, PC, CLVS1, CD74, MAP1LC3C, PLPP1, CD24, DNM3, ABCC9, GPR15LG, POLR3A, CRISPLD2, LRRC8B, CDH16, SULT1E1, PHLDA2, GFRA1, IFIT3, BANF1, BNC1, SLC23A1, RSAD2, F3, IL7R, KLF4, ISG15, LIPC, TNFSF10, DPEP1, C19orf33, PRKD1, AFP, IPO9, HERC5, IFIT1, SLC16A9, SLC12A3, SPNS2, IFIT2, RGS5, BIRC3, MX2, OASL, SNF8, SYNE2, KRT7, ZC3HAV1, UPK1B, AKR1C1, GYG1, UBE2L6, PFKFB3, MT1F, TNFAIP6, NRP1, OAS2, SCML1, NFE2L3, NMU

Column: 41467_2023_35898_MOESM3_ESM.xlsx-Sheet1-Unnamed_2
Caption: To further characterize the BAF-cGAS-KSHV interplay, we compared RNA-Seq profiles of BANF**1**  Supplementary Data 1
Genes (82): TNFAIP6, FOSL1, SLC23A1, POGLUT2, ADAMTS15, SNF8, SLC40A1, PC, MAP1LC3C, IFI44, PEG10, F3, TSPAN2, IGFBP3, PFKFB3, AKR1C1, MX2, TNFRSF12A, IL15RA, KLF4, UGP2, AFP, MT1F, SPNS2, H1-4, GPR161, CD24, PLAAT4, CD74, SULT1B1, RSAD2, ZC3HAV1, NRP1, UBE2L6, COXFA4L3, SULT1E1, CRISPLD2, BANF1, PTX3, GPR15LG, DNM3, UPK1B, GYG1, HERC5, SCML1, KRT7, PRKD1, SCG5, IFIT2, ISG15, ID1, C19orf33, DPEP1, CLVS1, SLC12A3, PMAIP1, TNFSF10, LIPC, LRRC8B, DDX60, CDH16, POLR3A, PLPP1, RGS5, NFE2L3, IFIT1, SLC16A9, ABCC9, HES4, BIRC3, NMU, GFRA1, SYNE2, PHLDA2, OAS2, BNC1, IPO9, IL7R, OASL, IFIT3, ADAMTSL4, C1QTNF3

Column: 41467_2023_35898_MOESM6_ESM.xlsx-Figure_2-Unnamed_39
Genes (67): IL6, NMI, IFI30, OAS2, CASP1, CDKN1B, SOCS1, IFITM2, IL15, STAT2, STAT3, OAS1, VEGFA, SHB, IFIT3, ADAR, SH2D1A, CAV1, IRF7, EIF2AK2, MET, JAK2, BAG3, CRP, IFNAR2, STING1, TYK2, IRF9, TNFSF10, IFI27, ISG15, TRAF3, IRF1, TLR7, HLA-E, IFIT2, IFI6, IFIT1, PML, MX2, HLA-G, HLA-A, CCL5, IFIH1, CD70, IFITM3, IRF2, PSME2, MYD88, ISG20, NOS2, STAT1, GBP1, TAP1, IFITM1, IFI16, TLR3, RIGI, JAK1, BST2, IRF3, TICAM1, CCL2, IRF5, PRKCZ, IFNAR1, TIMP1
